Paper: PMC8792143
Source: Rummagene, which extracts columns of genes from supplementary tables. Genes are given as human symbols even where the study used another organism, and not in the table's order.

Column: Table_1.docx-0-Gene
Caption: (PI3K), AKT, and glyceraldehyde 6-phosphate dehydrogenase (GAPDH) as a housekeeping gene are listed in **Supplementary Table 1**  Click here for additional data file
Genes (6): ACKR3, AKT1, CXCL12, CXCR4, GAPDH, HGF
